Gene lists read by software from the paper's tables and supplementary files (Rummagene). Names were converted to human gene symbols, whatever the organism studied; row order is not kept.

Genes (141): ABL2, ADAMTS20, ADGRB3, ADGRL3, AFF3, AKAP9, AKT3, AMER1, APC, ARID1A, ASXL1, ATF1, ATM, ATR, ATRX, BAP1, BCL9, BCR, BIRC3, BLM, BRAF, BRIP1, CCNE1, CD79B, CDH20, CDH5, CILK1, CREBBP, CSF1R, CSMD3, CTNNA1, CTNNB1, CYLD, CYP2C19, DCC, DICER1, DST, EGFR, EML4, EP300, EP400, EPHA3, EPHA7, EPHB6, ERBB3, ERBB4, ERCC5, ERG, ESR1, ETV1, FANCC, FANCG, FBXW7, FGFR1, FGFR4, FLT1, FOXP4, GATA3, GNAS, GRM8, IDH1, IL7R, ITGB2, ITGB3, JAK1, KAT6A, KAT6B, KDM6A, KDR, KEAP1, KIT, KMT2A, KMT2C, KNL1, KRAS, LAMP1, LIFR, LPP, LRP1B, MAML2, MAP2K1, MAP3K7, MARK1, MDM2, MET, MSH2, MSH6, MYCN, MYH11, NF1, NF2, NOTCH1, NSD1, NTRK3, NUMA1, NUP214, PALB2, PAX5, PBRM1, PDE4DIP, PDGFRB, PHOX2B, PIK3CA, PKHD1, PMS1, POT1, PPARG, PRDM1, PRKAR1A, PTCH1, PTEN, PTPN11, PTPRD, PTPRT, RAD50, RB1, REL, RET, RNF213, ROS1, RUNX1T1, SAMD9, SDHA, SETD2, SMAD4, SMARCA4, SYNE1, TAF1, TCF12, TET1, TET2, TLR4, TNFRSF14, TOP1, TP53, TRRAP, TSC1, UGT1A1, VHL, WAS, ZNF521
Column: pone.0181968.s004.docx-0-Gene
Caption: the studied cohort were compared between Ion PGM, Proton and S5XL (Fig 2A and **S3 Table**)  Comparison of variant allelic fraction and coverage for samples ran on S5XL and Ion Proton using CCP, OCP and CHPV2 panel; NP: ccp panel not ran Ion S5XL; NC: Amplicons not covered in panel.(DOCX)  Click here for additional data file

Paper: PMC5540534
